Source: Rummagene, which extracts columns of genes from supplementary tables. Genes are given as human symbols even where the study used another organism, and not in the table's order.

Genes (10): C5, CD80, NDUFA2, C7, C3, C2, C4A, C9, C12orf57, C6
Column: mmc1.docx-3-Group_No

Paper: PMC13682018
